Gene lists read by software from the paper's tables and supplementary files (Rummagene). Names were converted to human gene symbols, whatever the organism studied; row order is not kept.

Genes (5): ALOX15B ALOX5 HIF1A NFE2L2 NR4A1
Column: 41598_2025_Article_95451.nxml-Table_3-Gene

Genes (105): ABCG2 ACACB ADAM10 ALOX12 ALOX12B ALOX15B ALOX5 APEX1 BLM C5AR1 CAPN1 CBX4 CCNE1 CCR1 CCR2 CDC25B CDK1 CHRM2 CHRM3 CHRNA1 CHRNB4 CHUK CLK1 CLK4 CSNK2B CTSD CXCR4 CYP19A1 CYP3A4 DPP8 DPP9 DRD1 DUSP3 ENPP1 EPHB2 ERAP1 ERN1 FPR1 FPR2 GLRA1 GLS GPR35 GRIN1 GSTP1 GUSB HDAC5 HDAC8 HDAC9 HIF1A HRH3 HSD17B10 HTR2C IRAK1 KDM1A KLF5 KLK7 MAP2K2 MAPT MDM4 METAP2 MIF NFE2L2 NFKB1 NLK NOS1 NOS2 NOS3 NQO2 NR1I2 NR3C2 NR4A1 NTRK3 P2RX7 PDE3A PDE3B PDE5A PDGFRA PDGFRB PDPK1 PIK3R1 PIN1 PLAT PRCP PSMB1 PSMB2 PTGS1 PTGS2 PTPN1 PTPN11 PTPN2 QRFPR RORB RPS6KA3 S1PR5 SAE1 SCN3A SLC2A1 SLC6A5 SLC9A1 STAT1 TDP1 THRA TOP2A TRIM24 TTR
Column: 41598_2025_95451_MOESM2_ESM.xlsx-Sheet1-swisstargets; 41598_2025_95451_MOESM2_ESM.xlsx-Sheet2-Licochalcone_D-genes

Genes (30): ALOX12 ALOX5 APEX1 C5AR1 CLK1 CLK4 CTSD CYP3A4 DPP8 DPP9 ERN1 GUSB HDAC8 KLF5 MIF NFE2L2 NFKB1 NR1I2 PDGFRA PIN1 PLAT PSMB1 RORB SLC2A1 SLC6A5 STAT1 TDP1 TOP2A TRIM24 TTR
Column: 41598_2025_95451_MOESM2_ESM.xlsx-Sheet1-supersup

Genes (31): ADAM10 BLM CBX4 CCR1 CDC25B CDK1 CHRNB4 CHUK CXCR4 DUSP3 EPHB2 GLRA1 GPR35 GRIN1 HDAC9 HIF1A HRH3 HSD17B10 HTR2C MDM4 METAP2 NQO2 NR3C2 NTRK3 PIK3R1 PSMB2 PTGS1 PTPN11 QRFPR SCN3A THRA
Column: 41598_2025_95451_MOESM2_ESM.xlsx-Sheet1-Unnamed_8

Genes (62): ACACB ADAM10 BLM CAPN1 CBX4 CCNE1 CCR1 CCR2 CDC25B CDK1 CHRM2 CHRM3 CHRNA1 CHRNB4 CHUK CSNK2B CXCR4 DRD1 DUSP3 ENPP1 EPHB2 ERAP1 FPR1 FPR2 GLRA1 GLS GPR35 GRIN1 GSTP1 HDAC5 HDAC9 HIF1A HRH3 HSD17B10 HTR2C IRAK1 KDM1A KLK7 MAP2K2 MDM4 METAP2 NLK NQO2 NR3C2 NR4A1 NTRK3 P2RX7 PDE3A PDE3B PDGFRB PIK3R1 PRCP PSMB2 PTGS1 PTPN11 QRFPR RPS6KA3 S1PR5 SAE1 SCN3A SLC9A1 THRA
Column: 41598_2025_95451_MOESM2_ESM.xlsx-Sheet1-Unnamed_9

Genes (415): ABCC1 ABCC5 ABHD12 ACADSB ACO1 ACOT1 ACSF2 ACSL1 ACSL3 ACSL4 ACVR1B ADAM23 ADAMTS13 ADIPOQ AEBP2 AGPAT3 AGPS AHCY AIFM2 AKR1C1 AKR1C2 AKR1C3 AKT1S1 ALDH3A2 ALOX12 ALOX12B ALOX15 ALOX15B ALOX5 ALOXE3 AMN ANO6 AQP3 AQP5 AQP8 AR ARF6 ASAH2 ATF2 ATF3 ATF4 ATG13 ATG16L1 ATG3 ATG4D ATG5 ATG7 ATM ATP5MC3 BACH1 BAP1 BCAT2 BECN1 BEX1 BID BMAL1 BRD2 BRD3 BRD4 BRD7 BRDT BRPF1 CA9 CAMKK2 CARS1 CAV1 CBS CCDC6 CD44 CD82 CDC25A CDCA3 CDH1 CDKN1A CDKN2A CDO1 CFL1 CGAS CHAC1 CHMP1A CHMP5 CHMP6 CHP1 CIRBP CISD1 CISD2 CISD3 CLTRN COPZ1 COX4I2 CP CPEB1 CREB1 CREB3 CREB5 CS CTSB CYB5R1 CYBB CYGB CYP4F8 DAZAP1 DCAF7 DDR2 DECR1 DHODH DLD DNAJB6 DPEP1 DPP4 DUOX1 DUOX2 ECH1 EGFR EGLN2 EGR1 ELAVL1 ELOVL5 EMC2 ENO3 ENPP2 EPAS1 ETV4 EZH2 FABP4 FADS1 FADS2 FANCD2 FAR1 FBXW7 FGF21 FH FLT3 FNDC5 FOXO4 FTH1 FTL FTMT FURIN FXN FZD7 G6PD GABARAPL1 GABARAPL2 GALNT14 GCH1 GCLC GDF15 GJA1 GLRX5 GLS2 GOT1 GPAT4 GPX4 GRIA3 GSK3B GSTM1 GSTZ1 HCAR1 HDDC3 HELLS HIF1A HILPDA HMGB1 HMOX1 HRAS HSF1 HSPA5 HSPB1 IDH1 IDH2 IDO1 IFNA1 IFNA10 IFNA13 IFNA14 IFNA16 IFNA17 IFNA2 IFNA21 IFNA4 IFNA5 IFNA6 IFNA7 IFNA8 IFNG IL1B IL6 INTS2 IREB2 ISCU JUN KDM3B KDM4A KDM5A KDM5C KDM6B KEAP1 KIF20A KLF2 KLHDC3 KMT2D KRAS LAMP2 LCE2C LCN2 LGMN LIFR LIG3 LONP1 LPCAT3 LPIN1 LYRM1 MAP1LC3A MAP3K11 MAP3K14 MAPK1 MAPK14 MAPK3 MAPK8 MAPK9 MAPKAP1 MARCHF5 MDM2 MDM4 MEF2C METTL14 MFN2 MGST1 MIB1 MIB2 MICU1 MIOX MLLT1 MLST8 MMD MPC1 MS4A15 MT1G MTCH1 MTDH MTF1 MTOR MUC1 MYB MYCN NCOA3 NCOA4 NDRG1 NEDD4 NEDD4L NF2 NFE2L2 NFS1 NOS2 NOX1 NOX3 NOX4 NOX5 NQO1 NR1D1 NR1D2 NR4A1 NR5A2 NRAS NT5DC2 NUPR1 OSBPL9 OTUB1 P4HB PANX1 PANX2 PAQR3 PARK7 PARP1 PARP10 PARP11 PARP12 PARP14 PARP15 PARP16 PARP2 PARP3 PARP4 PARP6 PARP8 PARP9 PDK4 PDSS2 PEBP1 PEDS1 PEX10 PEX12 PEX2 PEX3 PEX6 PGD PGRMC1 PHF21A PHKG2 PIEZO1 PIK3CA PIR PLA2G6 PLIN2 PML POM121L12 POR PPARA PPARD PPARG PPP1R13L PRDX1 PRDX6 PRKAA1 PRKAA2 PRKCA PROK2 PROM2 PRR5 PTEN PTGS2 PTPN18 PTPN6 QSOX1 RARRES2 RB1 RBMS1 RELA RICTOR RPL8 RPTOR RRM2 SAT1 SCD SCP2 SELENOI SENP1 SESN2 SIAH2 SIRT1 SIRT2 SIRT3 SIRT6 SLC11A2 SLC16A1 SLC1A5 SLC25A28 SLC38A1 SLC39A14 SLC39A7 SLC3A2 SLC40A1 SLC7A11 SMAD7 SMG9 SMPD1 SNCA SNX4 SNX5 SOCS1 SOX2 SQSTM1 SRC SREBF1 SREBF2 SRSF9 STAT3 STING1 STK11 SUV39H1 TAFAZZIN TBK1 TERT TF TFAM TFAP2A TFR2 TFRC TGFB1 TGFBR1 TIMM9 TIMP1 TLR4 TMBIM4 TMSB4X TMSB4Y TNFAIP3 TOR2A TP53 TP63 TRIB2 TRIM21 TRIM26 TRIM46 TSC1 TTPA TXN TYRO3 ULK1 ULK2 USP11 USP35 USP7 VCP VDAC2 VDR WIPI1 WIPI2 WWTR1 YAP1 YTHDC2 YY1AP1 ZEB1 ZFP36
Column: 41598_2025_95451_MOESM4_ESM.xlsx-Sheet1-ferdb-GENES

Paper: PMC12009306
